Paper: PMC3899020
Source: Rummagene, which extracts columns of genes from supplementary tables. Genes are given as human symbols even where the study used another organism, and not in the table's order.

Column: pone.0085594.s001.doc-0-Gene_abbreviation
Caption: and normalized for S18 mRNA expression. Primer sequences for mouse genes are provided in **Table S1**  Primers used for quantitative real-time PCR. (DOC)  Click here for additional data file
Genes (48): NR2F2, NR6A1, NR1I3, RORC, HNF4G, NR2E1, RXRA, ESR2, PGR, NR5A1, RARG, ESRRG, NR1H3, AR, NR4A1, PPARG, RARB, NR1H2, NR2E3, NR1D1, NR3C2, RXRB, NR1I2, RARA, PPARD, THRA, PPARA, NR2F6, RORA, ESRRA, RORB, NR2C1, NR4A3, NR2F1, ESR1, HNF4A, NR1D2, VDR, NR0B1, ESRRB, NR4A2, NR0B2, THRB, NR2C2, NR3C1, NR1H4, RXRG, NR5A2
